Source: Rummagene, which extracts columns of genes from supplementary tables. Genes are given as human symbols even where the study used another organism, and not in the table's order.

Genes (10): BAX, BBC3, BRD8, CHEK1, E4F1, GAPDH, MDM2, MORF4L1, TIGAR, TP53INP1
Column: 41598_2018_32323_MOESM1_ESM.docx-1-Unnamed_0
Caption: and p53−/− cells, respectively when using shRNA-mediated BRD8 knockdown instead of siRNA-mediated knowckdown (Fig. **S1**)  Supplementary material

Paper: PMC6147888
